Paper: PMC12580881 (part 6 of 6)
Source: Rummagene, which extracts columns of genes from supplementary tables. Genes are given as human symbols even where the study used another organism, and not in the table's order.

Column: CAS-116-3016-s003.xlsx-GSEA_hemato_stem_gmt-Unnamed_250
Genes (11): ITGB4 SLC16A14 STAB2 TRADD PHF21A PIH1D1 SIX1 LAMTOR4 CNPY2 OPN3 GPC4

Column: CAS-116-3016-s003.xlsx-GSEA_hemato_stem_gmt-Unnamed_251
Genes (12): GPR33 STK17B QSOX1 TRAPPC2 PIM1 PIK3IP1 COIL LCE3B SLC1A3 ITGB8 OXCT1 SLC25A27

Column: CAS-116-3016-s003.xlsx-GSEA_hemato_stem_gmt-Unnamed_252
Genes (11): PIM2 SLC27A2 GPSM1 R3HDM2 STMP1 LEFTY1 ITPR1 SLC27A3 COMT P2RY14 PKD1L3

Column: CAS-116-3016-s003.xlsx-GSEA_hemato_stem_gmt-Unnamed_253
Genes (11): COPA PKMYT1 RASGRP4 PLCG2 STRADB SLC37A2 SLC39A10 LGALS12 GRIA1 IVNS1ABP P3R3URF

Column: CAS-116-3016-s003.xlsx-GSEA_hemato_stem_gmt-Unnamed_254
Genes (10): SLC39A8 LHFPL2 STX11 PLD4 KANK2 COPB2 GRIK1 PLK4 RCAN3 PACC1

Column: CAS-116-3016-s003.xlsx-GSEA_hemato_stem_gmt-Unnamed_255
Genes (12): SLC9A7 GRIN2C COPS2 PAK1 STX17 KAT2A TSPAN32 PLEK2 LIN9 PLXNA1 RCBTB2 SLC43A1

Column: CAS-116-3016-s003.xlsx-GSEA_hemato_stem_gmt-Unnamed_256
Genes (12): PALS2 STX2 LMAN1 RCOR3 KAZN TSPOAP1 PLEKHA1 SLITRK4 SLC4A4 GRIN2D PNO1 COPS3

Column: CAS-116-3016-s003.xlsx-GSEA_hemato_stem_gmt-Unnamed_257
Genes (12): TXN2 SUPT4H1 PANK1 GSK3A SMAD1 LPCAT2 KCNC1 RFT1 POLA1 PLEKHA2 COPS4 SLFN13

Column: CAS-116-3016-s003.xlsx-GSEA_hemato_stem_gmt-Unnamed_258
Genes (12): COPS5 SMOC2 KCND3 PLOD3 SMARCA1 POLE2 LRRC20 SYAP1 RHOT1 PAOX GSPT1 TXNIP

Column: CAS-116-3016-s003.xlsx-GSEA_hemato_stem_gmt-Unnamed_259
Genes (12): SNAI2 RHOU SYNJ1 UBE2D1 COPS8 POLR3H KCNJ14 LTA4H SMARCA2 PLPP2 PAQR7 GSTK1

Column: CAS-116-3016-s003.xlsx-GSEA_hemato_stem_gmt-Unnamed_260
Genes (12): KCNMB1 RNF130 GSTM1 SORCS2 PLPPR3 UBE2W SMIM24 CORO1C TAPT1 PARD3B PPP1R27 LTB4R

Column: CAS-116-3016-s003.xlsx-GSEA_hemato_stem_gmt-Unnamed_261
Genes (12): POGLUT3 GSTT2 LY86 SMYD3 COX15 PARP1 PREB TBCEL KCTD1 RNF213 UBR2 SOX5

Column: CAS-116-3016-s003.xlsx-GSEA_hemato_stem_gmt-Unnamed_262
Genes (10): UGCG TCEA1 PRPS1 GTF3A PARP8 SP8 LYRM9 CPD KDELR1 PPBP

Column: CAS-116-3016-s003.xlsx-GSEA_hemato_stem_gmt-Unnamed_263
Genes (11): SOCS2 TCP10L LYST CPNE3 KHDRBS3 PATZ1 PPFIBP2 UTS2 PRXL2B SPEG GUCY2C

Column: CAS-116-3016-s003.xlsx-GSEA_hemato_stem_gmt-Unnamed_264
Genes (12): RPL21 KIAA1549 PPIA CPOX VAMP4 GYG1 SOCS6 TCP11L2 PDAP1 PSAT1 SPON2 LZIC

Column: CAS-116-3016-s003.xlsx-GSEA_hemato_stem_gmt-Unnamed_265
Genes (10): SPP1 TENT5C PDIA5 PSMC3IP MAGOH GYS1 KIAA1671 CPSF1 SPART PPIC

Column: CAS-116-3016-s003.xlsx-GSEA_hemato_stem_gmt-Unnamed_266
Genes (11): PDP2 GZMA SRPX2 VLDLR CPSF6 TFDP2 KIF3A SPIN4 PTPN7 MAP1A PPM1K

Column: CAS-116-3016-s003.xlsx-GSEA_hemato_stem_gmt-Unnamed_267
Genes (12): SPINK2 CPVL WDR33 PDXK PPP1R14A RPL28 MAP2K1 KIFAP3 ST3GAL1 H1-2 PTPRE THBS1

Column: CAS-116-3016-s003.xlsx-GSEA_hemato_stem_gmt-Unnamed_268
Genes (11): KIFBP ZBTB1 RPL31 CRADD ST6GAL1 H1-6 SPOCK3 PPP1R3B PTTG1 MAP2K4 TLCD4

Column: CAS-116-3016-s003.xlsx-GSEA_hemato_stem_gmt-Unnamed_269
Genes (12): MAP3K13 PRG2 ST6GALNAC2 CRBN TLR6 KIT ZFR RPRD2 PEX7 PUS7 SRD5A3 H2AC18

Column: CAS-116-3016-s003.xlsx-GSEA_hemato_stem_gmt-Unnamed_270
Genes (12): H2AC21 SRSF3 PRG3 RRAGD CREG1 STAT1 PYCR3 ZFX KLF12 MAPK1 TM4SF4 PFAS

Column: CAS-116-3016-s003.xlsx-GSEA_hemato_stem_gmt-Unnamed_271
Genes (12): TMCC1 MAPK7 PRKCQ SSBP2 ZKSCAN1 RAB18 KLF4 CRIP1 SULF2 H2AZ1 RSRP1 PFDN4

Column: CAS-116-3016-s003.xlsx-GSEA_hemato_stem_gmt-Unnamed_272
Genes (12): MASTL RAD51 HAND1 PRODH TMCC2 PGM3 ZNF140 STK3 CRKL SAMD8 KLHL3 SVEP1

Column: CAS-116-3016-s003.xlsx-GSEA_hemato_stem_gmt-Unnamed_273
Genes (12): PRSS16 ZNF175 STMN1 KRABD3 SYN1 CRY1 PHF14 TMEM170A HAND2 SAT1 MCM2 RAD51AP1

Column: CAS-116-3016-s003.xlsx-GSEA_hemato_stem_gmt-Unnamed_274
Genes (12): CSDE1 PRSS57 TMEM255A TAF9B KREMEN1 MCMBP RAD54L ZNF277 PINX1 SV2A HAS1 SAT2

Column: CAS-116-3016-s003.xlsx-GSEA_hemato_stem_gmt-Unnamed_275
Genes (12): CSF1 SCAPER ZNF292 PITPNC1 TMEM9B KRT10 HAT1 MEAF6 PRTN3 RANBP1 SYPL1 TBX20

Column: CAS-116-3016-s003.xlsx-GSEA_hemato_stem_gmt-Unnamed_276
Genes (11): MED7 SCARB2 ZNF302 TMPO HAUS3 CSF2RB TCF7L1 PLD6 PTGER2 TAF1D KRT18

Column: CAS-116-3016-s003.xlsx-GSEA_hemato_stem_gmt-Unnamed_277
Genes (11): TANC1 HCCS CSNK1A1 ZNF322 PLEKHA4 TMX1 PTGS1 L3HYPDH TEX15 MET RASGRP2

Column: CAS-116-3016-s003.xlsx-GSEA_hemato_stem_gmt-Unnamed_278
Genes (11): TNRC6B HCFC1 TBC1D24 SLC71A1 LATS2 POGLUT1 RB1CC1 TFAP2A CSNK1D PTPRJ ZNF580

Column: CAS-116-3016-s003.xlsx-GSEA_hemato_stem_gmt-Unnamed_279
Genes (12): TCAF1 CSNK1G3 MGAM SCIMP POGLUT2 TGFBI RFC2 ZNF609 LDHD HCN2 TPRG1L PXYLP1

Column: CAS-116-3016-s003.xlsx-GSEA_hemato_stem_gmt-Unnamed_280
Genes (12): CSNK2A1 LGALS3BP THSD7A MINPP1 RAB11FIP5 SDCCAG8 RFC3 TRAK2 HDGF ZNF93 POLI TCEAL4

Column: CAS-116-3016-s003.xlsx-GSEA_hemato_stem_gmt-Unnamed_281
Genes (11): TMEFF2 HINFP TCEAL9 POLR1H TRIM5 CTCF LGI4 RAB27A ZSCAN12 SEC31B RFTN1

Column: CAS-116-3016-s003.xlsx-GSEA_hemato_stem_gmt-Unnamed_282
Genes (12): LHPP TRIM56 HIPK2 MOB3A RAB27B PPA1 RFWD3 CTH TFEC SENP7 ZSCAN18 TMEM117

Column: CAS-116-3016-s003.xlsx-GSEA_hemato_stem_gmt-Unnamed_283
Genes (11): HLA-DMB SERINC5 MPEG1 RHBDL3 CTNNA1 RAB31 LIMD2 TFPI PPAN TMEM121 TRIM59

Column: CAS-116-3016-s003.xlsx-GSEA_hemato_stem_gmt-Unnamed_284
Genes (11): TSPAN17 PPFIBP1 HMGB1 MROH6 LINGO3 RAB44 TMEM47 TGFBRAP1 CTNNBL1 RNF122 SESN3

Column: CAS-116-3016-s003.xlsx-GSEA_hemato_stem_gmt-Unnamed_285
Genes (11): TSPAN8 MRPL16 SEZ6L2 TIMM9 LIX1L RAG1 RNF144A CTNND1 PPID HNRNPA1L2 TRAM1L1

Column: CAS-116-3016-s003.xlsx-GSEA_hemato_stem_gmt-Unnamed_286
Genes (11): SGTB TRIM21 MRPL50 LRATD2 RNMT UBAC1 RALB PPIF HNRNPD CTPS2 TMEM163

Column: CAS-116-3016-s003.xlsx-GSEA_hemato_stem_gmt-Unnamed_287
Genes (11): UBLCP1 SHISA7 TMEM200A HNRNPH2 CUL4A KGD4 LRRC1 RPS6KA5 TSC22D3 PPM1F RALGPS2

Column: CAS-116-3016-s003.xlsx-GSEA_hemato_stem_gmt-Unnamed_288
Genes (11): RAMP1 LRRC58 RRM2 SIDT2 MRPS6 PPP1R11 TSPAN6 TMEM38B HNRNPR CUL4B UPB1

Column: CAS-116-3016-s003.xlsx-GSEA_hemato_stem_gmt-Unnamed_289
Genes (11): TSPAN7 RRP12 MS4A6A RASGRP2 TMEM44 CUL5 SIGLEC10 HNRNPUL2 USP25 PPP1R13B LTBR

Column: CAS-116-3016-s003.xlsx-GSEA_hemato_stem_gmt-Unnamed_290
Genes (11): TVP23A SIGLEC6 HOXA1 PPP1R14B RRP7A USP32 CYC1 MSMO1 MAGI2 TNFRSF21 RASSF8

Column: CAS-116-3016-s003.xlsx-GSEA_hemato_stem_gmt-Unnamed_291
Genes (11): CYCS RBPMS MAMDC2 TNS3 MT1A USP46 SIRPB2 RUVBL1 HOXA2 UBASH3B PPRC1

Column: CAS-116-3016-s003.xlsx-GSEA_hemato_stem_gmt-Unnamed_292
Genes (11): SCD SKIC3 HOXB13 USP7 MAN2A2 MT2A UBE2L6 TRIM24 RHOB PRDX1 CYP51A1

Column: CAS-116-3016-s003.xlsx-GSEA_hemato_stem_gmt-Unnamed_293
Genes (11): HOXB4 MAP1S TRIP6 SDF2L1 CYTH2 WDR26 SLC15A2 MTFP1 UST PREP RHOBTB1

Column: CAS-116-3016-s003.xlsx-GSEA_hemato_stem_gmt-Unnamed_294
Genes (10): CYTL1 SLC17A5 MTFR1 MAPK6 PRKDC TRO RHOQ WNT10B SEH1L HOXB6

Column: CAS-116-3016-s003.xlsx-GSEA_hemato_stem_gmt-Unnamed_295
Genes (11): SEL1L3 SLC25A20 HOXD1 PRKRA WIPI1 ZC2HC1A TSPYL5 RIN3 DAD1 MTHFD1L MATK

Column: CAS-116-3016-s003.xlsx-GSEA_hemato_stem_gmt-Unnamed_296
Genes (10): MTUS1 PRMT6 SERPINB8 HR TUG1 XPO7 RNASE2 MBTD1 DAG1 ZDHHC15

Column: CAS-116-3016-s003.xlsx-GSEA_hemato_stem_gmt-Unnamed_297
Genes (11): ZDHHC2 HRH1 RNASE3 DAPK1 MTX2 MCCC1 YPEL5 SFXN1 PRPF4 SLC2A9 TUSC1

Column: CAS-116-3016-s003.xlsx-GSEA_hemato_stem_gmt-Unnamed_298
Genes (11): MDGA1 ZBBX RNF180 ZNF124 SLC35D2 TXNRD3 HSD3B1 MYCBP PRPF40A SHCBP1 DARS1

Column: CAS-116-3016-s003.xlsx-GSEA_hemato_stem_gmt-Unnamed_299
Genes (10): DAZAP1 SIGLEC12 HSD3B2 ZNF740 MEAF6 RSPH9 MYO5C SLC37A2 PRPSAP1 ZNF518A

Column: CAS-116-3016-s003.xlsx-GSEA_hemato_stem_gmt-Unnamed_300
Genes (9): S100A11 MED11 ZNF618 DBF4 SINHCAF SLC38A6 PRR3 NADSYN1 HSPD1

Column: CAS-116-3016-s003.xlsx-GSEA_hemato_stem_gmt-Unnamed_301
Genes (10): HTR1B ZNF639 MEF2C UBTD2 SCAMP5 SLC46A3 DCTD NAPA SLC16A1 PRTN3

Column: CAS-116-3016-s003.xlsx-GSEA_hemato_stem_gmt-Unnamed_302
Genes (9): SLC1A4 MEIS1 SLC7A11 NAPG DCTN4 PSD4 UHRF1 SELPLG HTR2B

Column: CAS-116-3016-s003.xlsx-GSEA_hemato_stem_gmt-Unnamed_303
Genes (9): NCAPG2 MFNG HTRA1 SEPTIN6 UMODL1 PSMA8 SLX4IP SLC25A19 DCTN6

Column: CAS-116-3016-s003.xlsx-GSEA_hemato_stem_gmt-Unnamed_304
Genes (8): HTT PSMB10 SERPINA3 MGAT3 NCOA4 SLC27A2 UNG DCUN1D1

Column: CAS-116-3016-s003.xlsx-GSEA_hemato_stem_gmt-Unnamed_305
Genes (8): NDUFV1 IBSP SLC2A1 VAV3 DDB1 MICAL2 PTF1A SERPINB1

Column: CAS-116-3016-s003.xlsx-GSEA_hemato_stem_gmt-Unnamed_306
Genes (8): MIDN NECAP2 VWDE DDX1 PTGER3 SLC2A3 ICAM2 SERPINB10

Column: CAS-116-3016-s003.xlsx-GSEA_hemato_stem_gmt-Unnamed_307
Genes (8): DDX10 QDPR NEK3 ID2 SERPINB2 WASF1 SLC2A5 MIER2

Column: CAS-116-3016-s003.xlsx-GSEA_hemato_stem_gmt-Unnamed_308
Genes (8): IER3 DDX11 RABGGTA NEURL1 SGMS2 MIGA1 WDR17 SLC38A2

Column: CAS-116-3016-s003.xlsx-GSEA_hemato_stem_gmt-Unnamed_309
Genes (8): RAMP3 SH3BGRL2 DDX21 NFIB MIPOL1 SLC38A5 WDR49 IFITM3

Column: CAS-116-3016-s003.xlsx-GSEA_hemato_stem_gmt-Unnamed_310
Genes (8): WDR91 RAPGEF3 SLC39A14 MLEC SH3TC1 IFNAR2 NFU1 DDX23

Column: CAS-116-3016-s003.xlsx-GSEA_hemato_stem_gmt-Unnamed_311
Genes (8): ZBED3 RASL10A IFT20 DDX41 NIN SIGLEC5 SLC6A6 MLLT6

Column: CAS-116-3016-s003.xlsx-GSEA_hemato_stem_gmt-Unnamed_312
Genes (8): NPTN ZBTB8A RBM19 DEAF1 SLA2 SLC7A5 MLXIPL IFT25

Column: CAS-116-3016-s003.xlsx-GSEA_hemato_stem_gmt-Unnamed_313
Genes (8): IFT27 MMP23B NRP1 DECR1 SLCO4A1 RBM28 SLAMF1 ZFTA

Column: CAS-116-3016-s003.xlsx-GSEA_hemato_stem_gmt-Unnamed_314
Genes (9): MN1 NSD3 SMC2 SNRPN ZMAT1 IGFBP2 SLC16A9 RBM34 DEGS1

Column: CAS-116-3016-s003.xlsx-GSEA_hemato_stem_gmt-Unnamed_315
Genes (7): MPL NSDHL DEK ZNF117 SLC24A5 IGFBP5 RCC2

Column: CAS-116-3016-s003.xlsx-GSEA_hemato_stem_gmt-Unnamed_316
Genes (7): RETSAT DFFB IGFBPL1 MPPED2 SLC28A2 NUCB2 ZNF165

Column: CAS-116-3016-s003.xlsx-GSEA_hemato_stem_gmt-Unnamed_317
Genes (8): SORL1 REXO5 DGCR2 SNRPG SLC32A1 MPRIP ZNF302 NUF2

Column: CAS-116-3016-s003.xlsx-GSEA_hemato_stem_gmt-Unnamed_318
Genes (8): MRPL19 SPC24 RFX7 ZNF395 DGUOK SPATS2 SLC35B4 NUP205

Column: CAS-116-3016-s003.xlsx-GSEA_hemato_stem_gmt-Unnamed_319
Genes (8): SPTAN1 DHCR24 ZNF512B NXPE4 MSI2 SPC25 SLC45A4 RIOX2

Column: CAS-116-3016-s003.xlsx-GSEA_hemato_stem_gmt-Unnamed_320
Genes (8): MTF2 RIPK1 SSBP2 SPIN4 DHRS9 SLC4A8 ZNF521 OAT

Column: CAS-116-3016-s003.xlsx-GSEA_hemato_stem_gmt-Unnamed_321
Genes (8): ST14 OPTN RIPK3 SQLE SLC7A6 DHX15 MTMR10 ZNF618

Column: CAS-116-3016-s003.xlsx-GSEA_hemato_stem_gmt-Unnamed_322
Genes (9): IKBKB MTOR ST8SIA4 SLCO3A1 RMDN2 ORC4 ST3GAL2 ZNF709 DHX9

Column: CAS-116-3016-s003.xlsx-GSEA_hemato_stem_gmt-Unnamed_323
Genes (9): STMN1 RNASEH1 DKC1 ZNF711 MUC1 ORMDL2 SLCO4A1 IL12B ST8SIA6

Column: CAS-116-3016-s003.xlsx-GSEA_hemato_stem_gmt-Unnamed_324
Genes (9): IL13 RNF130 DLC1 STAC3 ZNRF1 SUN2 OSGEPL1 SLPI MUS81

Column: CAS-116-3016-s003.xlsx-GSEA_hemato_stem_gmt-Unnamed_325
Genes (7): SUV39H1 DLD SMYD4 IL13RA2 MXD4 OSTF1 RNF157

Column: CAS-116-3016-s003.xlsx-GSEA_hemato_stem_gmt-Unnamed_326
Genes (7): IL18BP OSTM1 SNX24 SYT2 STAT2 MYCN RNMT

Column: CAS-116-3016-s003.xlsx-GSEA_hemato_stem_gmt-Unnamed_327
Genes (8): PABIR1 TAF4B SOCS2 DNAJA2 RPGR MYLK STXBP1 IL18R1

Column: CAS-116-3016-s003.xlsx-GSEA_hemato_stem_gmt-Unnamed_328
Genes (8): DNAJA3 RPL18 TBC1D15 SYCP2L NAA25 PACSIN2 SOX13 IL33R

Column: CAS-116-3016-s003.xlsx-GSEA_hemato_stem_gmt-Unnamed_329
Genes (8): IL1RN TAF12 DNAJB6 SPEF1 PBK TCF19 NALF1 RPL22

Column: CAS-116-3016-s003.xlsx-GSEA_hemato_stem_gmt-Unnamed_330
Genes (8): TCTN2 IL2RB PGP NAP1L3 RPL4 SPI1 DNAJC12 TAF1D

Column: CAS-116-3016-s003.xlsx-GSEA_hemato_stem_gmt-Unnamed_331
Genes (8): PHF10 TAS2R4 SPNS3 TDRKH RPS20 DNAJC7 IL6ST NAV1

Column: CAS-116-3016-s003.xlsx-GSEA_hemato_stem_gmt-Unnamed_332
Genes (8): PHF5A NAXE RPS6KA5 DNM1L SPTAN1 IMPA2 TENT5C TBC1D3B

Column: CAS-116-3016-s003.xlsx-GSEA_hemato_stem_gmt-Unnamed_333
Genes (8): IMPDH1 TBC1D3C PIEZO1 SPTBN1 TEX30 NCAM2 RRP7A DNM2

Column: CAS-116-3016-s003.xlsx-GSEA_hemato_stem_gmt-Unnamed_334
Genes (8): NCS1 RSRC1 DNMT3B PIN1 TFAM TBC1D3G SSTR2 ING4

Column: CAS-116-3016-s003.xlsx-GSEA_hemato_stem_gmt-Unnamed_335
Genes (8): INHA TCAIM TFB2M PITPNB DPAGT1 S100A1 STARD8 NDN

Column: CAS-116-3016-s003.xlsx-GSEA_hemato_stem_gmt-Unnamed_336
Genes (8): TFDP2 TET2 STING1 DPM1 SAE1 PITRM1 NEK6 INPP5A

Column: CAS-116-3016-s003.xlsx-GSEA_hemato_stem_gmt-Unnamed_337
Genes (8): NELL1 PLEK DPP3 INSL3 TEX19 STOX1 SDAD1 TFRC

Column: CAS-116-3016-s003.xlsx-GSEA_hemato_stem_gmt-Unnamed_338
Genes (8): DR1 THG1L SDR9C7 TGFBR1 PLEKHF2 NIPSNAP1 STOX2 IPO8

Column: CAS-116-3016-s003.xlsx-GSEA_hemato_stem_gmt-Unnamed_339
Genes (8): NKAIN1 DRAP1 TIMP2 TICRR IRF2BP1 SUN2 SEC23IP PLIN2

Column: CAS-116-3016-s003.xlsx-GSEA_hemato_stem_gmt-Unnamed_340
Genes (8): TAF5L TLR1 DRG1 TIMP3 NKAPD1 SEC61A1 IRF8 PLIN5

Column: CAS-116-3016-s003.xlsx-GSEA_hemato_stem_gmt-Unnamed_341
Genes (8): IRX3 DRG2 NLRP4 TMEM106B TIPARP SEPTIN11 POLD1 TBXA2R

Column: CAS-116-3016-s003.xlsx-GSEA_hemato_stem_gmt-Unnamed_342
Genes (8): TIPIN NOP14 POMK ITGA6 DSTN TMEM131 TCEA2 SEPTIN6

Column: CAS-116-3016-s003.xlsx-GSEA_hemato_stem_gmt-Unnamed_343
Genes (8): SF3A2 POT1 TK1 TMEM144 ITGAV NOP58 TCIRG1 DUSP11

Column: CAS-116-3016-s003.xlsx-GSEA_hemato_stem_gmt-Unnamed_344
Genes (6): TLE4 ITGB3 TCN2 PPIL1 DUSP12 SFXN2

Column: CAS-116-3016-s003.xlsx-GSEA_hemato_stem_gmt-Unnamed_345
Genes (8): PPP2CB TMEM260 SH2D5 TEK ITIH3 TLR2 DUT NOXO1

Column: CAS-116-3016-s003.xlsx-GSEA_hemato_stem_gmt-Unnamed_346
Genes (8): DYNC1LI1 TESMIN ITSN1 TMEM62 PPP2R1B NPL TNF SHISA2

Column: CAS-116-3016-s003.xlsx-GSEA_hemato_stem_gmt-Unnamed_347
Genes (8): PPP4R3B NPM1 TET2 IYD TMEM86A DYRK1A TNFAIP3 SHISA7

Column: CAS-116-3016-s003.xlsx-GSEA_hemato_stem_gmt-Unnamed_348
Genes (8): JOSD2 TF PRADC1 EBAG9 NPPC TOE1 SHMT1 TNFAIP2

Column: CAS-116-3016-s003.xlsx-GSEA_hemato_stem_gmt-Unnamed_349
Genes (8): KCNA4 ECD TRIP13 PRAMEF2 NRG4 SINHCAF TFEC TNFSF13B

Column: CAS-116-3016-s003.xlsx-GSEA_hemato_stem_gmt-Unnamed_350
Genes (7): SIRT3 ECHS1 TGFBI NRGN TRMT10C PRDM10 KCND2

Column: CAS-116-3016-s003.xlsx-GSEA_hemato_stem_gmt-Unnamed_351
Genes (8): TPTE2 SLC10A7 TSFM THADA PRDX3 NSG1 ECI2 KCNJ1

Column: CAS-116-3016-s003.xlsx-GSEA_hemato_stem_gmt-Unnamed_352
Genes (8): TSR1 EHD1 KCNQ2 THNSL2 SLC22A17 NT5C3B PRELID3B TRA2A

Column: CAS-116-3016-s003.xlsx-GSEA_hemato_stem_gmt-Unnamed_353
Genes (8): TRAF3IP2 SLC22A3 TUBA4A EID1 PRKAR2B NTRK3 KCTD9 TIFAB

Column: CAS-116-3016-s003.xlsx-GSEA_hemato_stem_gmt-Unnamed_354
Genes (8): PRSS16 TWNK TRAF3IP3 SLC25A15 EIF1AX TLE6 KDELR1 NUFIP1

Column: CAS-116-3016-s003.xlsx-GSEA_hemato_stem_gmt-Unnamed_355
Genes (7): KIAA0319L SLC25A53 NWD2 TRAK2 EIF1B TYMS PSMC1

Column: CAS-116-3016-s003.xlsx-GSEA_hemato_stem_gmt-Unnamed_356
Genes (8): UBALD1 TM6SF1 EIF2AK1 PSMC6 TRAPPC2 SLC35A1 KIAA0930 OBP2B

Column: CAS-116-3016-s003.xlsx-GSEA_hemato_stem_gmt-Unnamed_357
Genes (8): OCRL TRIM38 TMED3 EIF2B1 PSTPIP2 KIAA1217 UBALD2 SLC38A10

Column: CAS-116-3016-s003.xlsx-GSEA_hemato_stem_gmt-Unnamed_358
Genes (8): OSBPL3 UBE2T EIF2D SLC4A8 PTCD3 TTC17 KIF5C TMEM119

Column: CAS-116-3016-s003.xlsx-GSEA_hemato_stem_gmt-Unnamed_359
Genes (8): TTLL3 KIFC3 SLC6A20 TMEM141 PTGR1 PAFAH2 UHRF1 EIF2S2

Column: CAS-116-3016-s003.xlsx-GSEA_hemato_stem_gmt-Unnamed_360
Genes (8): PTPRO UMPS EIF3A TMEM144 SLCO3A1 TXK PAIP2B KLC1

Column: CAS-116-3016-s003.xlsx-GSEA_hemato_stem_gmt-Unnamed_361
Genes (8): PUS7L EIF3B PARM1 SLF1 KLF9 TMEM150B UNG USO1

Column: CAS-116-3016-s003.xlsx-GSEA_hemato_stem_gmt-Unnamed_362
Genes (8): TMEM38B SLITRK1 EIF3C PCDH7 QPCTL KLK1 VEGFA URB2

Column: CAS-116-3016-s003.xlsx-GSEA_hemato_stem_gmt-Unnamed_363
Genes (8): KLK8 SMIM30 PCED1A VIT R3HCC1L UTP15 EIF3I TMEM53

Column: CAS-116-3016-s003.xlsx-GSEA_hemato_stem_gmt-Unnamed_364
Genes (8): PCMTD1 EIF3J WDR4 RAB31 SMIM36 KLRK1 VPS8 TMOD1

Column: CAS-116-3016-s003.xlsx-GSEA_hemato_stem_gmt-Unnamed_365
Genes (8): VWA8 TNFAIP8 KRT2 EIF3M WDR48 RAB32 PCP4L1 SMN2

Column: CAS-116-3016-s003.xlsx-GSEA_hemato_stem_gmt-Unnamed_366
Genes (8): SMUG1 RAB3C WEE1 KRT4 PDCD4 WASHC2A TNFRSF12A EIF4B

Column: CAS-116-3016-s003.xlsx-GSEA_hemato_stem_gmt-Unnamed_367
Genes (8): SNAPC1 EIF4E TNFRSF1A WASHC2C KRTAP13-2 WT1 RAB44 PDCD6IP

Column: CAS-116-3016-s003.xlsx-GSEA_hemato_stem_gmt-Unnamed_368
Genes (7): XAF1 TPM4 PDRG1 SNAPC2 RAB7A EIF4E2 KRTAP5-4

Column: CAS-116-3016-s003.xlsx-GSEA_hemato_stem_gmt-Unnamed_369
Genes (7): PEAK1 LBP TREM1 EIF4ENIF1 XBP1 ZC3H6 RABGAP1L

Column: CAS-116-3016-s003.xlsx-GSEA_hemato_stem_gmt-Unnamed_370
Genes (8): SNRPB2 XRCC2 PEMT ZFAND1 LEF1 TRIM45 RAG1 EIF4G1

Column: CAS-116-3016-s003.xlsx-GSEA_hemato_stem_gmt-Unnamed_371
Genes (8): SNX8 RAP1A LEP TSC22D3 ZFAND3 ZNF367 PER2 EIF4G2

Column: CAS-116-3016-s003.xlsx-GSEA_hemato_stem_gmt-Unnamed_372
Genes (7): PEX1 SNX9 RARB LGALS4 TSLP EIF4H ZWINT

Column: CAS-116-3016-s003.xlsx-GSEA_hemato_stem_gmt-Unnamed_373
Genes (7): LIG3 TTC39C PGM1 EIF5 ZFYVE16 SOCS6 RBM44

Column: CAS-116-3016-s003.xlsx-GSEA_hemato_stem_gmt-Unnamed_374
Genes (7): SOSTDC1 TTPA ELAVL1 PGPEP1 ZMAT3 LILRB4 RCC1

Column: CAS-116-3016-s003.xlsx-GSEA_hemato_stem_gmt-Unnamed_375
Genes (7): UACA PGRMC1 SPAST LIMK1 ZNF117 ELF4 REEP1

Column: CAS-116-3016-s003.xlsx-GSEA_hemato_stem_gmt-Unnamed_376
Genes (7): UBASH3B PHC1 LIPE ELOC ZNF138 SPN RFESD

Column: CAS-116-3016-s003.xlsx-GSEA_hemato_stem_gmt-Unnamed_377
Genes (7): LMNA SPPL2A ELOVL5 UCN ZNF226 RFWD3 PHF3

Column: CAS-116-3016-s003.xlsx-GSEA_hemato_stem_gmt-Unnamed_378
Genes (7): LMO1 SPR RGCC ZNF230 UNC93B1 PHPT1 ELP1

Column: CAS-116-3016-s003.xlsx-GSEA_hemato_stem_gmt-Unnamed_379
Genes (7): RGS10 LPGAT1 UPK3BL1 EMP3 SPRED2 ZNF251 PIK3IP1

Column: CAS-116-3016-s003.xlsx-GSEA_hemato_stem_gmt-Unnamed_380
Genes (6): PITPNM2 SRD5A1 RGS9 VAT1 LRRFIP2 ENOPH1

Column: CAS-116-3016-s003.xlsx-GSEA_hemato_stem_gmt-Unnamed_381
Genes (7): ENOSF1 ZNF277 PKP4 LUC7L SRF VILL RHOA

Column: CAS-116-3016-s003.xlsx-GSEA_hemato_stem_gmt-Unnamed_382
Genes (7): ENPP2 VPREB1 LY6H SRP68 ZNF280D PLAC9 RNASEH2B

Column: CAS-116-3016-s003.xlsx-GSEA_hemato_stem_gmt-Unnamed_383
Genes (7): MAB21L2 ZNF366 VPREB3 RNF115 ENSA STAM PLEKHA3

Column: CAS-116-3016-s003.xlsx-GSEA_hemato_stem_gmt-Unnamed_384
Genes (7): PLEKHA5 VSIG10L RNF130 MACROD2 STRN4 ENTR1 ZNF404

Column: CAS-116-3016-s003.xlsx-GSEA_hemato_stem_gmt-Unnamed_385
Genes (7): STYX PLEKHF1 RNF41 EPB41 MAF ZNF429 WLS

Column: CAS-116-3016-s003.xlsx-GSEA_hemato_stem_gmt-Unnamed_386
Genes (7): EPOR ZC2HC1A PLPPR2 SUCLA2 MAGEB1 RNMT ZNF555

Column: CAS-116-3016-s003.xlsx-GSEA_hemato_stem_gmt-Unnamed_387
Genes (7): SUGCT MAGOH ZNF573 ZNF124 PLPPR3 RPAIN EPS15

Column: CAS-116-3016-s003.xlsx-GSEA_hemato_stem_gmt-Unnamed_388
Genes (7): ERBIN MAN2A1 PLSCR1 ZNF577 RPE ZNF226 SUPT20H

Column: CAS-116-3016-s003.xlsx-GSEA_hemato_stem_gmt-Unnamed_389
Genes (7): ZNF581 ZXDC SUPV3L1 ERCC8 MAP3K1 RRM2 PLXDC2

Column: CAS-116-3016-s003.xlsx-GSEA_hemato_stem_gmt-Unnamed_390
Genes (5): ZNF641 PNPLA6 ERG28 MAP3K2 SUV39H2

Column: CAS-116-3016-s003.xlsx-GSEA_hemato_stem_gmt-Unnamed_391
Genes (6): ZNF91 SAP30 ERGIC3 SYCE2 MAPK12 POC5

Column: CAS-116-3016-s003.xlsx-GSEA_hemato_stem_gmt-Unnamed_392
Genes (6): SAT1 MAPK7 ZNF93 ETF1 TAF15 POGK

Column: CAS-116-3016-s003.xlsx-GSEA_hemato_stem_gmt-Unnamed_393
Genes (6): ZYG11B POMGNT2 MAPKAPK5 TAGLN2 SAV1 ETFA

Column: CAS-116-3016-s003.xlsx-GSEA_hemato_stem_gmt-Unnamed_394
Genes (5): SAXO2 ETFDH MATR3 TCHHL1 POU2F2

Column: CAS-116-3016-s003.xlsx-GSEA_hemato_stem_gmt-Unnamed_395
Genes (5): TDRD3 MAU2 SDCCAG8 PPIC ETNK1

Column: CAS-116-3016-s003.xlsx-GSEA_hemato_stem_gmt-Unnamed_396
Genes (5): SEH1L TDRKH PPIL4 ETS2 MBD2

Column: CAS-116-3016-s003.xlsx-GSEA_hemato_stem_gmt-Unnamed_397
Genes (5): SELENOI MBD3 TEN1 PRDM5 EXOC5

Column: CAS-116-3016-s003.xlsx-GSEA_hemato_stem_gmt-Unnamed_398
Genes (5): PRKCE SELL MBP F11R TESPA1

Column: CAS-116-3016-s003.xlsx-GSEA_hemato_stem_gmt-Unnamed_399
Genes (5): PRKCH F2R SEMA4D TFB2M MCM3AP

Column: CAS-116-3016-s003.xlsx-GSEA_hemato_stem_gmt-Unnamed_400
Genes (5): TIGAR F2RL1 SAXO6 SEPTIN8 PRR5

Column: CAS-116-3016-s003.xlsx-GSEA_hemato_stem_gmt-Unnamed_401
Genes (5): FADS1 PRRC2C TLCD3A SERBP1 MEA1

Column: CAS-116-3016-s003.xlsx-GSEA_hemato_stem_gmt-Unnamed_402
Genes (5): SGK3 MED22 FADS2 TMED10 PRSS12

Column: CAS-116-3016-s003.xlsx-GSEA_hemato_stem_gmt-Unnamed_403
Genes (5): FAM117A PRSS8 TMED4 SGMS2 MED24

Column: CAS-116-3016-s003.xlsx-GSEA_hemato_stem_gmt-Unnamed_404
Genes (5): MEOX1 SKIC8 FAM8A1 PRTG TMEM161A

Column: CAS-116-3016-s003.xlsx-GSEA_hemato_stem_gmt-Unnamed_405
Genes (5): MFHAS1 SLBP TMEM201 FANCF PSKH1

Column: CAS-116-3016-s003.xlsx-GSEA_hemato_stem_gmt-Unnamed_406
Genes (5): PTGDS SLC12A4 TMEM218 SLC71A1 FARS2

Column: CAS-116-3016-s003.xlsx-GSEA_hemato_stem_gmt-Unnamed_407
Genes (5): PTGER3 TMEM248 SLC14A1 MIA FAS

Column: CAS-116-3016-s003.xlsx-GSEA_hemato_stem_gmt-Unnamed_408
Genes (5): MINDY1 FASN PTOV1 TMEM250 SLC15A4

Column: CAS-116-3016-s003.xlsx-GSEA_hemato_stem_gmt-Unnamed_410
Genes (5): TOX SLC25A21 MKRN1 PTPN20 FBXW2

Column: CAS-116-3016-s003.xlsx-GSEA_hemato_stem_gmt-Unnamed_411
Genes (5): FCGR2A TRABD2B PTPRCAP MLLT1 SLC25A33

Column: CAS-116-3016-s003.xlsx-GSEA_hemato_stem_gmt-Unnamed_412
Genes (5): MMP17 FDFT1 TRAK1 PTPRM SLC25A51

Column: CAS-116-3016-s003.xlsx-GSEA_hemato_stem_gmt-Unnamed_413
Genes (5): SLC29A1 PTX4 MNAT1 FDPS TRIM13

Column: CAS-116-3016-s003.xlsx-GSEA_hemato_stem_gmt-Unnamed_414
Genes (5): TRMT2B SLC31A2 MOBP PUSL1 FECH

Column: CAS-116-3016-s003.xlsx-GSEA_hemato_stem_gmt-Unnamed_416
Genes (5): SLC35A3 FEZ2 TTF2 MPP1 QSOX1

Column: CAS-116-3016-s003.xlsx-GSEA_hemato_stem_gmt-Unnamed_417
Genes (5): SLC35E1 TTLL4 RAB26 FH MRPL12

Column: CAS-116-3016-s003.xlsx-GSEA_hemato_stem_gmt-Unnamed_418
Genes (5): FHL2 MRPL13 SLC38A5 TTLL9 RAB37

Column: CAS-116-3016-s003.xlsx-GSEA_hemato_stem_gmt-Unnamed_419
Genes (5): MRPL16 SLC39A3 TUBGCP5 FKBP1B RAB38

Column: CAS-116-3016-s003.xlsx-GSEA_hemato_stem_gmt-Unnamed_420
Genes (5): FKBP3 SLC45A3 MRPL28 RALGAPB TXNDC12

Column: CAS-116-3016-s003.xlsx-GSEA_hemato_stem_gmt-Unnamed_421
Genes (5): FKBP4 UBASH3A RAPGEF5 SLC49A4 MRPL48

Column: CAS-116-3016-s003.xlsx-GSEA_hemato_stem_gmt-Unnamed_422
Genes (5): RASSF2 FKBP5 SLPI UBE2Q1 MRPL54

Column: CAS-116-3016-s003.xlsx-GSEA_hemato_stem_gmt-Unnamed_423
Genes (5): RBBP9 MRPS34 SMAP1 UBE2Q2 FLII

Column: CAS-116-3016-s003.xlsx-GSEA_hemato_stem_gmt-Unnamed_424
Genes (5): UBE3A FLNA MSR1 RBMY1B SMCO3

Column: CAS-116-3016-s003.xlsx-GSEA_hemato_stem_gmt-Unnamed_425
Genes (5): MTMR14 UFM1 SMIM45 FLOT2 RBPMS

Column: CAS-116-3016-s003.xlsx-GSEA_hemato_stem_gmt-Unnamed_426
Genes (5): RCN2 FNTA MTOR UMPS SNTB1

Column: CAS-116-3016-s003.xlsx-GSEA_hemato_stem_gmt-Unnamed_427
Genes (5): FOXK2 MUC17 REPIN1 SNX1 UQCC1

Column: CAS-116-3016-s003.xlsx-GSEA_hemato_stem_gmt-Unnamed_428
Genes (5): UQCC3 MUC5AC SOAT1 FOXN3 RET

Column: CAS-116-3016-s003.xlsx-GSEA_hemato_stem_gmt-Unnamed_429
Genes (5): MYBL1 UQCC4 RHBDD2 SORL1 FOXO3

Column: CAS-116-3016-s003.xlsx-GSEA_hemato_stem_gmt-Unnamed_430
Genes (5): MYNN RHOBTB1 FRG1 URM1 SP6

Column: CAS-116-3016-s003.xlsx-GSEA_hemato_stem_gmt-Unnamed_431
Genes (5): FSCN1 SPC25 RHOBTB3 UTP6 MYO1F

Column: CAS-116-3016-s003.xlsx-GSEA_hemato_stem_gmt-Unnamed_432
Genes (5): VAPB FXN SPHK1 RLIM MYO5A

Column: CAS-116-3016-s003.xlsx-GSEA_hemato_stem_gmt-Unnamed_433
Genes (5): RMND1 FZD7 VARS2 SPIRE1 MYO6

Column: CAS-116-3016-s003.xlsx-GSEA_hemato_stem_gmt-Unnamed_434
Genes (5): G3BP1 NAA15 RNF138 VIPR2 SPOPL

Column: CAS-116-3016-s003.xlsx-GSEA_hemato_stem_gmt-Unnamed_435
Genes (5): NAALAD2 SPRING1 RNF152 VMA21 G3BP2

Column: CAS-116-3016-s003.xlsx-GSEA_hemato_stem_gmt-Unnamed_436
Genes (5): GALC SPTLC2 RNF217 NACC2 VPS11

Column: CAS-116-3016-s003.xlsx-GSEA_hemato_stem_gmt-Unnamed_437
Genes (5): VPS33B NAGK RPS25 SRSF1 GALNT1

Column: CAS-116-3016-s003.xlsx-GSEA_hemato_stem_gmt-Unnamed_438
Genes (5): RPUSD4 SSH1 WDFY4 NAP1L1 GALNT2

Column: CAS-116-3016-s003.xlsx-GSEA_hemato_stem_gmt-Unnamed_439
Genes (5): NAXE ST7L WDR12 RRP1B GAR1

Column: CAS-116-3016-s003.xlsx-GSEA_hemato_stem_gmt-Unnamed_440
Genes (5): WDR36 NBEAL2 STAMBPL1 RS1 GARS1

Column: CAS-116-3016-s003.xlsx-GSEA_hemato_stem_gmt-Unnamed_441
Genes (5): RUNX2 STX11 NCAM1 WEE1 GART

Column: CAS-116-3016-s003.xlsx-GSEA_hemato_stem_gmt-Unnamed_442
Genes (5): RWDD3 SVIP GAS2 XKR8 NDFIP2

Column: CAS-116-3016-s003.xlsx-GSEA_hemato_stem_gmt-Unnamed_443
Genes (5): NDUFAF1 SARAF GATA1 YLPM1 SYNRG

Column: CAS-116-3016-s003.xlsx-GSEA_hemato_stem_gmt-Unnamed_444
Genes (5): GATA2 NDUFC1 SZRD1 ZDHHC9 SCN8A

Column: CAS-116-3016-s003.xlsx-GSEA_hemato_stem_gmt-Unnamed_445
Genes (5): GATD3 ZMYM3 TACC1 NDUFV1 SEMA5B

Column: CAS-116-3016-s003.xlsx-GSEA_hemato_stem_gmt-Unnamed_446
Genes (5): NDUFV2 ZNF14 SEPTIN1 TACSTD2 GBE1

Column: CAS-116-3016-s003.xlsx-GSEA_hemato_stem_gmt-Unnamed_447
Genes (5): NEDD4L GCDH SERPINF1 TADA2B ZNF213

Column: CAS-116-3016-s003.xlsx-GSEA_hemato_stem_gmt-Unnamed_448
Genes (5): SESTD1 TANGO2 NEFL ZNF383 GCLC

Column: CAS-116-3016-s003.xlsx-GSEA_hemato_stem_gmt-Unnamed_449
Genes (5): NEFM TASL ZNF493 SFR1 GCLM

Column: CAS-116-3016-s003.xlsx-GSEA_hemato_stem_gmt-Unnamed_450
Genes (5): NEU1 SH2B1 ZNF519 TASP1 GCSH

Column: CAS-116-3016-s003.xlsx-GSEA_hemato_stem_gmt-Unnamed_451
Genes (5): GDE1 SH2B3 TENT5A NFIX ZNF536

Column: CAS-116-3016-s003.xlsx-GSEA_hemato_stem_gmt-Unnamed_452
Genes (5): SH3PXD2B NFKB1 GDF11 TENT5D ZNF565

Column: CAS-116-3016-s003.xlsx-GSEA_hemato_stem_gmt-Unnamed_453
Genes (5): NFKBIE ZNF787 SHFL GDI2 TFRC

Column: CAS-116-3016-s003.xlsx-GSEA_hemato_stem_gmt-Unnamed_454
Genes (5): NFYC GEMIN2 ZNF830 TIFA SIAE

Column: CAS-116-3016-s003.xlsx-GSEA_hemato_stem_gmt-Unnamed_455
Genes (5): GEMIN4 SIGIRR NIP7 TK1 ZNF845

Column: CAS-116-3016-s003.xlsx-GSEA_hemato_stem_gmt-Unnamed_456
Genes (5): TLK1 GET1 SLA2 NKIRAS1 ZNRF2

Column: CAS-116-3016-s003.xlsx-GSEA_hemato_stem_gmt-Unnamed_457
Genes (5): SLC12A7 TLR1 ZRANB3 GET3 NLK

Column: CAS-116-3016-s003.xlsx-GSEA_hemato_stem_gmt-Unnamed_458
Genes (5): TM9SF1 ZWINT GFI1B SLC17A5 NMI

Column: CAS-116-3016-s003.xlsx-GSEA_hemato_stem_gmt-Unnamed_459
Genes (5): TMED2 SLC1A1 NMT2 ZZZ3 GGH
